Paper: PMC13649217
Source: Rummagene, which extracts columns of genes from supplementary tables. Genes are given as human symbols even where the study used another organism, and not in the table's order.

Column: DataSheet3.pdf-1-GNAI3
Genes (5): CDC45, NARF, CAV2, SCML2, APOH
